Paper: PMC11284556
Source: Rummagene, which extracts columns of genes from supplementary tables. Genes are given as human symbols even where the study used another organism, and not in the table's order.

Column: main.nxml-Table_3-Protein
Genes (5): ADAM22, FBXW9, HECA, LEO1, LIN28B
